Paper: PMC4450323
Gene lists read by software from the paper's tables and supplementary files (Rummagene). Names were converted to human gene symbols, whatever the organism studied; row order is not kept.

Column: bcj201514x3.xlsx-Table_S2-Unnamed_12
Caption: Click here for additional data file
Genes (650): PRKD1, MUC17, NNT, MROH2B, ANTXRL, FAT4, HEATR5B, RNF114, DACH1, ALKBH8, SORCS1, SLC2A3, CSMD3, SNAP91, SP100, NECAB1, ZMYM2, CWC27, NPAP1, PLEKHN1, CUBN, RAP1GAP2, EPHA3, APOO, HSPB7, UGGT2, DDX60L, LDHC, CNGB1, CRTAC1, P2RY1, ATP1A4, CASK, SLTM, MXRA5, CCNF, CHKB, P2RX7, OR6C3, PREX2, EIF3B, CHD4, GABRR3, PIK3C2G, IRF4, FAT1, KMT2E, WASHC4, ADGRF3, ESCO1, AKAP13, JAK3, ZNF536, CHRNB3, BTBD8, DAPK1, PDE3B, ENOSF1, NT5C1B-RDH14, BCKDHA, MAPK1, GCKR, LAMC3, SYDE2, DGCR8, EBF4, RTN4RL2, KY, PCOLCE, KIAA0825, DNM3, INTS8, LRATD1, PTPRT, OTUB2, AHSA1, PPP2R3A, PKD1L1, CLCA4, BIN1, PHAX, RBFOX1, KIF13A, EPSTI1, ATP7B, DPPA2, HNRNPM, PHPT1, COL21A1, IBSP, USH2A, IGF2BP3, WASF2, TPR, XIRP2, WNT3, CHUK, LRRN3, KIF12, PCDH20, COL11A1, ADGRL3, SMCHD1, LPO, DNAAF11, MUC2, COL2A1, GID4, ADGRE3, CCDC18, ATP5F1C, KLHL14, STAU1, RPN2, CKAP5, WDR75, UBE2H, PDE4D, SKOR2, NOTCH1, GNAL, KCNIP1, SIRAL1, ADCYAP1, BEGAIN, PLXDC2, DLG5, VSX1, PAXBP1, PCDH17, H1-5, SUN1, CDH15, DHX9, COL1A1, GLIS1, STK32A, TRANK1, RELN, MYH10, TMED9, NEB, RIPK2, HAUS5, NSMF, PLG, EP400, PPP1R21, PYROXD2, STAM2, TP53, EFHC2, CTNNBL1, MCF2, SVEP1, OPN4, SCN7A, DNM1L, ELAVL2, PLA2G4A, SLC4A1AP, TMEM222, CCDC27, OSBPL5, ADGRA1, TRMT11, H1-4, ABCC9, ZC3H18, DLC1, TRIP12, SLC16A12, HKDC1, CADM4, TMEM184A, CDH11, DUSP19, OGFOD3, THSD7A, KRT1, BMPR1B, ATM, TTC5, TXLNB, TGFBR2, DDX3X, UTP6, SNCAIP, UGP2, RAB3C, MAOB, AGFG1, NID2, TNS1, RHOH, CD93, WNT3A, CTTNBP2, UBE4B, FRA10AC1, TMEM235, EXOC6, GCA, MYH4, AP3B2, C4orf36, PIF1, ARL1, MAP3K4, UHRF1, ABCC6, GRIA4, MAP1B, ARHGAP42, FLRT2, ANKRD16, PTCH1, PCSK6, CAPRIN2, DGKH, SGCG, AKR1C2, PDE4DIP, CNOT3, DNAH11, GABRA1, CATSPER1, ABCC5, APBA1, BRAF, RAI1, BMP2K, RYR3, EGF, ADAM7, STOM, PCSK5, NHSL1, NFATC4, PKHD1, BORCS7, OR5T1, ZNFX1, SRGAP3, TUSC3, GFPT1, BTBD1, HYDIN, ELF5, VN1R2, PRRT3, ARID1B, NUP85, CYYR1, VWF, REG4, DOCK11, CUL5, MUC19, MYOM3, MEF2C, DEMA1, PRKG1, SYN2, AMPD1, PCSK7, ADRA1B, SH3BP4, SMG1, TBX19, NXF1, STAB2, DNAJC3, COL4A6, OR10A6, HS6ST3, POLR2G, CACNA1C, CDH23, ANGPT1, KLF7, CCDC81, ST3GAL6, SH3BP1, LRRIQ1, PRSS16, PTPRB, GBF1, DST, TRA2B, ANKRD17, HUNK, SNX7, POLR1A, ZNF704, KIAA1755, RAPGEFL1, TM4SF1, LRP6, NTRK2, MYH9, HGFAC, FERRY3, SUGP2, TMEM171, SRPRA, RP1L1, KIDINS220, ACTL6B, GDF2, ZNF148, SMIM11, NRP2, MAPDA, ZFAND2A, IRS4, AAK1, ZNF667, CHRDL2, NYNRIN, CMIP, LDHA, FGA, CD22, ACOT6, IARS2, SORBS2, NSUN4, PHF14, SIGLEC7, CHN1, NR5A2, KIF14, SLIT2, KIRREL1, RASGEF1B, COL12A1, OPRK1, LIME1, MAST1, STAP1, PUF60, EEF1AKMT2, NHEJ1, ZNF808, SLC26A7, KEAP1, SGK2, KLK15, GFAP, GSAP, DET1, TPO, PRDM6, EVC2, PROX1, FOLH1, ADGRL2, SUZ12, HTT, IL27, GLG1, MTUS1, ANKRD30A, NUSAP1, CFAP65, GLMN, COL11A2, SCAMP4, ADGRB1, C3, IFT172, SEPTIN4, HMGN3, SATB2, GSC, ZP3, CEMIP, TTLL2, ERBB3, ACTL7A, PSME4, STARD13, TM6SF2, TDRD1, BMP10, MYBPC1, KCNG1, AP2A1, PCLO, PLCE1, SPAG17, TGM2, TJP1, DPPA4, DENND2A, GAL3ST1, TBXAS1, DAAM2, RPRD2, NFIB, ALMS1, MRPS25, IQCK, PBLD, MAP2K3, NMS, NHS, AARS1, EIF4E3, PRKAG2, SPEN, HEG1, CDH26, PIN4, ENO4, EVA1A, CRNN, SCN8A, GTF2B, HSP90B1, SLC20A2, ZCCHC8, MYOM1, CNBD2, SDSL, TRPS1, OXR1, BUD23, IL31, IGLL5, NRP1, TMOD1, RYR2, CELA1, ANO8, RNF17, MYO1C, SLC25A33, IKZF1, VGLL4, DSEL, DOCK5, DTNA, PCDH18, SLC9A6, PBXIP1, WFDC8, PCMTD2, MSTN, LRIG2, TMEM260, GRAMD1A, USF3, TRHDE, JAKMIP1, NEDD1, FAM193B, DYNLT5, GABRG1, HEPH, LAMB2, SCN2A, RIMS3, RNF180, UBAP2, MPDZ, ADGRV1, CNTNAP2, HLA-DPA1, EGR2, IRAK4, PRPF8, KBTBD3, CLDN18, ANKS1B, LRRC53, TPH2, ARNT, CELSR3, CARD11, SI, UBE3A, DNAH8, XPO1, FHAD1, DACT1, IFNA7, AMBN, MBNL2, KRT40, MLXIP, LSM14B, RHPN1, SMC1B, FBXW7, LUZP2, FRMPD3, VEGFA, INPP5D, PTPN21, OR4A47, SEC22A, SF3B1, DDR2, LYPD4, MGA, OR8D2, JPH3, IFITM3, SNRNP200, ABTB3, SLC12A3, PIK3R4, SLC4A5, PHLPP2, HEATR1, PROM2, TEKT3, PIGQ, SIRT3, FER1L6, ZFHX4, EML4, HSD3B2, INHA, ETV1, PADI4, FNDC3B, ZNF618, MX2, MYO5B, SCUBE1, STK33, CNTN3, PDIA3, SPATA31E1, CPLANE1, CCDC88C, EIF5A, QPCT, USH1C, ZP2, NFKBIE, TEX15, COL27A1, CD40LG, MSANTD3, LPIN2, SENP7, OR11H6, CYP3A43, GAS2L1, APOBEC3G, UGT1A10, KCTD7, RAG2, CSMD2, TRIM3, IPO5, ADRA1A, P2RX3, ANO5, CTBP2, CPXCR1, COL4A2, ASB7, NEFH, PKP4, GZF1, ALLC, CTC1, AASS, OR52N5, RCOR3, ENO3, ABI3BP, ANXA13, CLDN14, VIPAS39, TRPM3, SLC19A3, GARIN2, POF1B, SEMA3B, RPH3AL, CAD, TUT4, FAM78B, TNF, PKD1, LTN1, FAT3, CLRN1, ITSN1, C1QTNF7, RTL1, DPEP2, DNAH3, RNF122, HGF, MTRR, VEZT, CLEC10A, GADD45B, SLC35G1, ATP10B, REEP3, SH2D6, TAFA1, SPMAP2, SDC1, WDR44, DNPEP, DYNC1I2, SIN3B, REG1B, GREB1, COLGALT2, IQGAP1, ACOT11, KCNA3, GGT5, ZIM2, MIOS, UBTD1, OR2M5, TMPRSS4, SETD5, DHX58, VCAN, TDRD9, MYH14, EPRS1, CIAO2B, SATL1, PAK5, IYD, RAB2B, GPRASP1, TRNAU1AP, STXBP5, MPP7, CCDC149, NDUFAF7, ITGA8, CAPN9, FKBP1C, AGMO, FAM13C

Column: bcj201514x6.xlsx-Table_S5-Unnamed_3
Caption: Click here for additional data file
Genes (1522): RFX7, MAP3K15, IRX4, MAP4K2, LANCL2, PROK1, DAB1, CRISPLD1, OTULINL, ALS2CL, TRIP6, PCDHB16, SLC34A2, QTGAL, HSPA1L, ESRRB, ZNF718, KRT14, KRABD3, PARD3, PLXNC1, LRAT, PCDHB12, GDF2, EXOC2, CD6, ZNF354C, NOTCH1, ADAP1, NXN, SLC6A3, ADAM30, DGKI, TRIL, ITGA4, GRAMD4, TCF25, MC1R, EHD2, CAMP, RPH3AL, HOXD9, DLG2, VWF, SLC25A47, SELENOV, MICAL2, SLC18A2, GASK1A, SERPINB6, LPCAT1, SLC51B, SPRR4, BRSK2, SCN7A, GPR37, C6orf47, SAMD14, PTPN7, PROZ, KCNB1, GPC6, PDE1C, PPP6R2, EFEMP2, AKAP8, SLC24A3, KLHL33, OR2T10, SIX3, ELAVL1, HSPB2, PRRT1, TRPM5, SLC17A9, RAB11B, HPCA, TOLLIP, TTLL12, AKNA, STRA8, SLC16A7, HOXD4, NXPH1, MSX1, DNAJC6, PGBD1, STUM, ADAMTS16, ROR2, SPTB, ITGAD, ATAD5, PAFAH1B1, ASPHD2, BRINP2, ZC3H3, TMEM86A, TMEM114, KIAA1671, ARL9, ALOX12B, ASIC2, FIGN, ANKK1, IRX1, MSN, SPNS2, SH3TC1, RCAN2, MEOX2, MYO15A, BRD4, SPP2, TGM6, FHOD3, SFRP2, FMNL2, CRISPLD2, CDX4, CYB5R2, VTI1B, ZIC4, ARHGEF26, SOX9, OR2Z1, DBNDD1, NTM, CHST3, IL17RA, ANKLE1, MAGEE2, ALB, MAL2, BLVRB, PAX1, CYP1B1, NPR1, CDH8, SFMBT2, HOXA5, GJA4, KRTAP19-4, UBXN7, FAM90A1, TMEM190, SGSM3, DBX2, EPAS1, CTSZ, CYP4X1, PCDHB10, ZNF236, CLTRN, PGS1, TRIM59, PLXNA1, NGFR, TTYH3, TNS3, SLC40A1, COL4A2, TAF5L, PTGR3, PIP5K1C, TNR, GABRR3, FMN2, JOSD1, NR0B1, CLEC11A, NKX2-2, NKX2-6, PDZD4, PRDM14, RIMS4, CDH3, CD80, SNPH, BMP8A, PON3, ENTPD1, GPR55, IFNL1, AHSG, SHISA6, CNPY1, HOXB4, SDR42E1, DUSP9, MYO1F, CARD11, LVRN, TLX2, BICRAL, CHRNA9, ST6GALNAC5, SLC9D1, ABCC12, PEX5L, CBX8, SDK1, RBM43, HDX, SHF, IRF2BPL, CDH4, NAV3, GRK1, FCRLA, MMP21, NRXN3, NPAS2, MAPK4, DDR1, CGAS, FADS6, FOXG1, TFAP2B, BAIAP2L1, SLIT3, C1QTNF12, MACF1, FHIP2A, DRD5, KIF7, TEX44, PLEKHG4B, GRAP, RAX2, HDAC4, VSNL1, ARPP19, PLEKHM3, GSX1, DPYSL4, SYNGAP1, PIP4K2B, TTC9B, USP15, SHH, PTH2, TP73, KRT7, TRABD2A, PDX1, LRMDA, SEMA3G, GALNT9, DNAH2, DPH1, CCDC144A, HLA-DQB1, IKBKB, SLC39A3, SLC10A7, SPSB3, DIO3, TAOK1, TRIM56, MCF2L2, ACSM6, MAPK8IP1, CORO2B, PRKAG3, PIP, TTC7B, MRC2, CA6, PER3, PCDHB14, KBTBD11, IZUMO2, CIB4, FOXD2, ATAD3C, TMEM101, HLA-DQB2, SMCO4, UPP2, CRBN, STK24, OR6B2, TOB2, PPP1R10, RBMXL2, MCCD1, EFNB3, PTN, THY1, GALNS, LAMP1, TSBP1, LCP1, HHEX, KRT1, MAN1C1, SSTR4, SIM1, RADIL, OGFR, PRDM6, SLC22A16, ST6GALNAC6, ZNF875, SLC16A9, GJD4, CYFIP1, PMEPA1, RARA, XRRA1, APOB, ABHD4, INHBB, SOFU1, DENND5A, ARFIP2, KRT8, SKOR1, KLF1, ITIH6, KLK4, CCDC88C, HOXA10, AOPEP, FTHL17, PRRT4, TMCO4, CCDC89, MACROD1, SLC5A7, FOXI2, SCUBE3, TENM4, DDAH2, SLC12A5, PCDHB15, TRAM1L1, FOXF2, USP18, SRCIN1, WDR48, TBCD, NRN1, ELOVL2, F12, TINAG, OR8H1, CMIP, LMTK1, POF1B, POR, HELT, LRRC71, C1QL4, IBA57, EHD3, SLC7A14, STXBP5L, DSCAML1, COL5A3, NPNT, TRADD, SPATA9, CLPTM1L, TRAF2, KIF26A, SNX29, MYO10, PAG1, TSNARE1, ADAMTS8, AGT, COL19A1, ZNF717, KIF1A, BSPRY, PLA2G4D, CREB5, MAP1B, NKX6-1, GPR78, TREX2, GEMIN5, TWIST1, SH3PXD2A, DNAJB13, JAKMIP3, HCK, SPDEF, GCLC, ANKRD11, PLK2, RTBDN, METRNL, FBXO10, ELF2, DRD1, PPP5C, SH3BP4, ADCY1, OR5AS1, KRT79, PLPP4, SLC32A1, HCN1, FAM107B, TACR3, RFX4, OPCML, DIP2C, RGS20, GIPC2, PCDHB6, POLR3K, BCL3, DARS1, LRRC47, SBK1, WIZ, ATP4A, PTGFRN, H6PD, RARRES2, SYNDIG1, SV2A, GALR1, PPP1R26, DLGAP2, SATB2, APOM, JARID2, KLC3, PLEKHA7, OXTR, GJC3, LMX1A, PXDN, RFLNA, ZCCHC24, TRERF1, APOBEC2, NGB, CMYA5, PCDHB8, ST3GAL6, ITGA8, PDE11A, PABPC3, FRMD4A, GALNT2, CLIC1, NINJ2, MYT1, RASL10B, TRIM65, SYNDIG1L, PSMD4, FOSL2, ZNF423, GMIP, CST9L, NR2E1, PPIH, ASCL4, FARP1, RFTN1, SLC16A8, MARCKS, DOT1L, PRR35, KRT35, UST, CPNE5, CRIP2, MGAT5, NPHP4, HLA-B, SLC24A5, SPAG5, DRC2, CDA, CPLANE1, UCK2, ALPL, XYLT1, ZBTB17, GLB1L, UVSSA, SH3GL2, STMN2, KLF12, GLDN, DNAH9, SLC60A2, ACTN4, CDK5RAP3, FERD3L, ELF5, NDUFS7, C4orf36, CLDN4, PRKCH, NUDT8, RAB3IL1, WNT7B, NEFM, ZBTB47, NEUROD1, MNAT1, SLC16A5, CRCT1, NDUFS8, M1AP, MROH6, NEFH, AHRR, AGO1, ADAMTSL3, ZNF221, RXRA, LDLRAP1, GULP1, FHAD1, FOXK1, CATIP, GREB1, STOML2, HMHB1, IFFO2, PAH, HHLA2, SLC8A1, LAMC3, HDAC6, NPR3, CACNG8, EN2, SIX2, PRR16, GSTM5, GALNTL6, SYNPO, TFAP2A, PLCD1, SRD5A3, ZNF677, GLI3, ESPNL, CAMTA1, TFF3, TIGAR, FIG4, HSD17B4, KDM4B, LRP3, OR52R1, BSX, LCT, PHF13, STPG2, MDGA1, EGLN3, VAX2, RASL11B, TUFM, SKI, PMF1, ST14, LRPAP1, GABRP, ZNF880, FZD5, RNF112, GIGYF1, FEZF2, SGTA, ATOH8, EPHB1, MYL10, RPP25, P4HB, XKR4, DAAM2, KPRP, CROCC, A2ML1, MMADHC, C8G, ASB2, PRKCA, DNER, DCPS, KIDINS220, NKG7, UNC5A, AGXT, EXOC3L4, PCIF1, HLA-DRB1, MFSD2B, FCHSD2, PRR14, TMEM220, KLHL8, CALHM3, TENM2, RNF14, ESYT2, FAM114A1, TAL1, FRMD8, PIEZO1, BNC1, REXO1, NFAM1, CALCB, SYT13, NBEA, TNFRSF1B, GRIK5, DIS3L, PGBD5, OLIG2, LY6G6C, PHACTR3, IGFBP4, IKZF1, PTPRG, TMC3, FOXB1, CRYAA, GARIN3, SPOPL, IRX3, TBC1D9, NXPH2, TRH, OR52W1, CEP164, CX3CL1, PHOX2A, GRM4, ZKSCAN7, GIP, BIN3, PDZD2, SKIC2, FBN2, FAM163A, GDPD5, EPHA4, VAX1, PXDC1, GOLT1A, HEATR3, KIF26B, NQO2, TYW2, CD8A, THBS2, MITF, GPC1, SSUH2, MICB, MAP10, TSPAN10, BTN3A2, SRF, LZTS1, SAV1, ORM2, SBNO2, SSH3, HTT, CHL1, TBX2, ADGRA2, ITLN2, SIX6, PPP1R14C, EXD2, ZXDA, FHIP2B, ITPKC, AVP, SYT7, TBXT, ZNF7, FBRSL1, PRPF39, LGALS7, MTNR1B, PFAS, TRIM26, SLX4, CBL, TPCN2, NBAS, SESN2, REEP3, MN1, POLR2G, VWA7, ZNF792, AGPAT5, COL14A1, TRPM2, FASN, LIMD1, CHN2, TRIM51, LAMB2, C1orf115, TBL1XR1, CDH1, SFRP1, FAM20C, TRAPPC12, ACADL, SHC2, DRAXIN, FGR, NKAIN3, LY6G5C, LGR5, PKDREJ, CNTNAP2, GATA4, NINL, DPPA5, DISP3, HLA-E, ARL4C, SNTA1, KLHL3, TMEM222, CDC42EP4, ZNF578, C14orf180, ZSCAN9, KIF21A, MPPED2, HOXC4, RIPK3, PLEKHG1, CD81, KLF13, TMEM40, CTU1, SORCS3, PLCH2, SLC35B4, GSS, MYT1L, CLMP, ZBTB39, TMEM132C, SP9, USP43, GSPT2, NR2F1, TCF15, SSR2, ADGRG4, UTP23, TLL1, OTOP3, NPBWR2, TUB, SEC16A, ZNF311, MAML3, TECPR1, ST8SIA3, C1QL1, APOC2, GAS2L2, WTIP, LHX2, MACIR, PSG3, GUSB, SCRT1, MEGF6, CUBN, PDZD8, HOXB9, SORL1, ZBTB12, TSEN54, ZNF500, ZBTB46, HUNK, EFHC2, CACNA1S, CHGA, TMEM17, PDGFC, SLC5A8, KCNS2, SLC9A1, GPR83, ZNF710, FOXD3, CENPB, CALY, ZAR1, DBH, HSF1, PCDH17, MLNR, PPP1R13B, CIMIP1, NACAD, TEKT4, MMP9, PRM2, ACTN3, ROBO3, USP2, ZIC5, NAV1, OR1E2, CENPV, TMTC1, ADGRA1, CIMAP1D, ZFPL1, COL20A1, INTS1, LCN1, ZBTB38, ACACB, RASA3, MRPL54, BIK, ALLC, CD164L2, IRAK2, LDAH, OSBPL10, SPON1, GLI2, PITX3, TBX15, SUSD2, DBP, CLEC3B, PATJ, CDCA3, KANK3, TACC3, SEMA5B, FZD4, SGF29, DNAH10, ARHGEF10, PALM3, CDC42BPB, IGSF10, MUC5B, TBC1D8, ESRRG, AQP12B, ARHGAP27, ZFPM1, ELFN1, PDXDC1, LEP, HECA, SPX, CSPG4, FAM131C, MPP7, DOCK2, KCNG4, TIGD5, LMF1, INPP5E, SLC2A4, GSDMD, GANC, IKBKE, SLC29A2, HLA-DMB, PNLDC1, RASGEF1A, MYORG, PRKG1, TCEAL2, SLITRK5, LRATD1, DGKQ, WDR27, PTF1A, QDPR, NUGGC, EN1, ARHGEF17, TTLL8, MYADML2, NRG1, ERGIC1, RPL22, PRKAG2, TMEM150C, BEGAIN, ATG16L2, CLEC4G, NEBL, SYT12, GALNT17, DAW1, DPP4, NIBAN3, SOBP, GAS7, PODN, GNMT, RASEF, CHRNA2, SLC6A18, ATP6V0D1, GRAMD1B, GBX2, CYP4F22, SP2, ID4, PKNOX2, PAX5, SLC71A2, ZNF264, CSTF2, MTSS1, SLC41A2, CCM2L, DTX4, COL5A1, MYRIP, FAM53A, TRIM58, KLHL29, PRSS27, RNF186, EVX1, ADAMTS2, ADCY5, DCTN6, KCNE3, TANC2, TIAM1, VSTM2B, LY6G6D, SAFB2, TANGO6, CCDC127, GLI4, THSD4, SLC30A9, OPRK1, ASCL2, TFAP2C, GAL3ST1, DPP9, LOXL2, KY, PPL, PUM2, ANKRD33B, LSAMP, GALNT13, PSORS1C1, PCDHB2, SYN3, AXIN2, GDF6, STXBP3, RIN2, CASKIN1, MKX, DNAJC10, SLC30A3, PON1, LMNB2, ASAP1, RAB11FIP3, BOLA1, MAS1L, STX1B, ZNF132, ATAD3B, SLC68A1, SLC45A3, DNAJC15, CACNG3, CYP4V2, MPEG1, TRIM27, KRTAP4-11, KRT85, MUSTN1, KCNA4, FNDC7, TNFRSF10A, TRPV3, FBXL17, MDGA2, FZR1, B4GALT7, RGL1, TNFRSF11B, KIRREL1, MLLT1, TNS1, HEBP1, TTBK1, TTLL10, UTS2B, ATP10B, COL24A1, ZNF426, GUCY1A2, EXTL1, IFITM1, SOX14, CD163L1, CUEDC2, ADGRF4, RBM48, ADGRD1, ARID5B, BMPR1B, EBF2, GDAP1L1, TPRX1, ALDH1L1, PDZRN3, WNT3A, KCNT1, SLC9A7, DCC, OR51T1, EXO1, CTCFL, KLHL38, C3orf18, EGR1, ZNF98, COL4A1, DOCK4, CEACAM3, NHLRC1, CAPN1, LONRF2, ZP1, TNFRSF21, APOA1, NUAK1, FOXE3, STK3, PAX9, PLEKHG2, ZNF574, TBC1D20, NPY1R, NOL4, PIWIL3, DNAJC14, TM6SF2, RORA, KLHDC4, PRR23C, COX17, DEPTOR, BPI, PRKCZ, SH3TC2, TRIM67, NKAIN2, KCNV1, ERMP1, TNXB, MTARC2, COPZ2, TPX2, MTCL3, BSN, UGGT2, SFN, ABO, CNTNAP5, DAB2IP, MAU2, CACNA2D3, ZNF879, PIK3AP1, NKD1, RGS7, DES, EXOC3L2, IL18, PDZD7, MEIOC, RAG1, WNT5A, DDX51, PLD5, NRIP2, SMPDL3B, LCN10, CHCT1, NEURL3, SETD2, SAMD11, WDFY4, SNTG2, HSPA12A, TBC1D13, TRAPPC10, FOXI3, GNAQ, HS6ST1, THEM4, SLC7A4, PSMF1, ZNF709, ITGA11, THOP1, SLC9A3, CSMD2, ST8SIA1, CXCL13, TCERG1L, KBTBD7, DYNC1H1, PTPRN, DNAH17, GPR39, MGAT4C, TUBA3D, NRSN2, CHCHD6, GARIN5B, GOLGA3, OBI1, CBLN1, F11, AR, ADAMTS18, MTMR7, CCDC85C, CSNK1G2, PRKCG, OPHN1, IL27, TRIM15, INPP5A, RAB40C, RPS6KA2, HTR5A, PEAK1, CDC34, RAB40AL, NPDC1, NLGN1, SORCS2, HMX3, TMEM266, TAS1R3, TYR, FEM1A, ACSS3, GTF2H4, ROBO4, TIMCC, NMRK2, RHOD, PHLDA3, SH3RF1, NOS3, FGF2, MEX3B, CASR, B4GALNT4, KNDC1, RAI1, PDZRN4, TTC39A, TIGD3, KLRG1, CCDC57, SEC22B, TBC1D16, PLEKHA6, GMEB2, SYT9, PIP4P2, SLX9, HCAR2, FOXA1, IL34, DYNAP, PLXNB2, COX6B2, ECHS1, RHPN1, GNG7, ERICH1, HMX2, MTF1, ACTL6B, PLA2G15, NUDT14, CCL8, MGMT, DCBLD2, MEIS1, SPEG, TRIO, MYH7B, PYGO1, NPHS2, SASH1, PHKG1, PHACTR1, GLB1L3, FIS1, GRIN2C, TMEM121, VARS1, ZNF341, MAP1S, HFE, COTL1, IQGAP3, TET1, CA5A, ADARB2, CCN1, CEBPE, ZIC3, PDGFB, NCKAP5L, GRIK3, TBPL2, CASP12, SLC5A1, KCNK1, VRTN, SIPA1L3, GAL, ALOX5, LYSMD4, HK3, NADK, UBA1, KSR2, GUCA1A, LMX1B, CDR2L, PPP2CA, FCGBP, H2AC21, TSSC4, OPTC, GRID2IP, BTBD18, GRIN2B, FGF3, BTNL9, PLIN5, DOCK6, CCDC61, TM4SF5, TOP1MT, CRTAC1, MTSS2, AOAH, DRC11, PAX6, HS3ST2, EXT1, ANKS1A, NOTCH3, DPYSL3, KIAA1614, MACROD2, NDST1, ADGRB1, ELFN2, CAVIN2, METTL27, ABRAXAS1, MINDY4, ANAPC2, DACT2, HOXA4, SGPP2, CYP7B1, PROX1, GAD1, GRIN2D, CCDC86, CDH22, ZNF235, RNF213, NALF1, KATNIP, SFXN1, GALNT14, SLC35F1, SLC43A2, FAXC, DENND2D, SHANK2, TOR3A, MAGEB6, MAPK15, TAFA5, VSTM2L, LRP1, TBC1D10A, LARS2, CLEC2L, UVRAG, ACRBP, CEMIP, PCP4, FZD8, BAHCC1, RCBTB1, PCGF1, ACVR2A, TRIM62, NMS, HLA-DOA, MEDAG, FOXA2, MB21D2, MXRA8, PSD, ALX4, SYT5, CYTL1, PRTG, NMUR1, GNL1, TM9SF4, AEBP1, GALNT7, ZC3H12D, ARFGEF3, TSPAN5, OR52I2, ABCF3, SEC14L5, PCDHB4, STK40, SH3PXD2B, TIMELESS, BCORL1, GJD2, DAPK1, CBFA2T2, RAB26, SLC26A2, NKAPL, TNRC18, SLC45A4, ZNF777, LCE2C, APOA4, ZNF835, ADAMTS7, ADGRA3, RIPK4, SF3B5, KIF22, TCEANC, LMAN1L, AKR1C4, AEN, FUCA1, BRF1, TMEM175, FZD10, RCVRN, KSR1, ARX, SOX17, RPL10L, MUC2, GRID2, CELSR1, GPR20, SPATA31F1, TLCD3B, SSMEM1, ZNF528, NAPRT, CDHR1, MATK, DLG5, ONECUT3, FGD2, ZNF444, IL1RAPL2, SEMA4C, MORN1, CRTC2, NLRP6, IL20RA, SGK2, LDLRAD3, LATS2, GALNT18, KCNG2, REST, PLSCR3, KCNS1, MEAK7, IGF2R, AP5Z1, PTPN11, CRABP1, FLOT1, WNT7A, ZDHHC21, MX2, L3MBTL2, SLC8A2, ARMH4, OBSL1, KCNF1, NBPF3, ZNF831, RUNX1T1, TEKT5, CSPG5, FAAP20, ELANE, TMEM37, PRRC2A, CACNG1, JAKMIP2, BPIFC, GAB4, PHLDA2, PDE4DIP, EXD3, KLRF1, TMC2, MVB12A, HOXC9, MAGEC3, STK32C, NTSR2, GMPR, KRT19, VWA3B, CILP2, PTH1R, DPF1, SSTR1, VPS11, SCN9A, SRRM4, NUTM2D, HOXD11, ALYREF, ATCAY, SHANK1, RIPPLY2, ASPHD1, EIF4G3, LTBP2, SLC12A7, NHLRC4, TEX29, KRT12, CDC5L, NPY, PRR23B, PRKRIP1, VSTM2A, HOXA2, EYA1, MAML2, CDH23, WFIKKN2, ECH1, TMCO6, C1QTNF8, STIM1, RASGEF1C, IGDCC3, LRRC4C, UBE2Z, WDR97, SH3RF2, ZCCHC14, PBX1, HK2, EXOC3, DLGAP3, XPO6, ZNF786, CFAP43, TMEM45B, PDE7B, EFNB1, MTERF1, DPH7, CLCN6, SLC27A1, HTRA3, CPA1, VWA3A, ASB18, EBF3, TLX3
